Paper: PMC8668198
Gene lists read by software from the paper's tables and supplementary files (Rummagene). Names were converted to human gene symbols, whatever the organism studied; row order is not kept.

Column: v1.xml-Table_1-Markera
Genes (10): ALCAM, ALDH1A1, CD24, CD44, DNAJB8, LGR5, NGFR, PROM1, SOX10, THY1

Column: v1.xml-Table_2-Molecule
Genes (10): CD200, CD274, CD276, GDF15, IDO1, IL10, IL13, IL4, STAT3, VTCN1
